Gene lists read by software from the paper's tables and supplementary files (Rummagene). Names were converted to human gene symbols, whatever the organism studied; row order is not kept.

Genes (8): CCN1 CCN2 CCN3 CCN4 CCN5 CCN6 COL2A1 RPS29
Column: v1.xml-Table_1-Gene

Paper: PMC5749225
